Source: Rummagene, which extracts columns of genes from supplementary tables. Genes are given as human symbols even where the study used another organism, and not in the table's order.

Genes (21): ACOT13, ETNK1, FAM117B, GALNT1, GOLM1, KLF16, LAMB1, MAD2L2, NDUFB11, PCLAF, PON2, RAB12, RBM24, RIOK2, SDF4, SHCBP1, SLC1A3, SMYD2, TEFM, TMEM9, WRAP73
Column: 41467_2022_29690_MOESM1_ESM.pdf-2-FN1
Caption: metabolites for IAV inhibitors, we identified several phenalenone derivatives, including APL-16-5 and APL-16-1 (Fig. **1a**)  Supplementary Information

Genes (22): ACOT13, ETNK1, FAM117B, FN1, GALNT1, GOLM1, KLF16, LAMB1, MAD2L2, NDUFB11, PCLAF, PON2, RAB12, RBM24, RIOK2, SDF4, SHCBP1, SLC1A3, SMYD2, TEFM, TMEM9, WRAP73
Column: 41467_2022_29690_MOESM1_ESM.pdf-3-Gene; 41467_2022_29690_MOESM1_ESM.pdf-4-Gene_name; 41467_2022_29690_MOESM4_ESM.xlsx-Supplementary_Table4-Unnamed_4; 41467_2022_29690_MOESM4_ESM.xlsx-Supplementary_Table5-Unnamed_4; 41467_2022_29690_MOESM4_ESM.xlsx-Supplementary_Table6-Unnamed_2; and 1 more
Caption: metabolites for IAV inhibitors, we identified several phenalenone derivatives, including APL-16-5 and APL-16-1 (Fig. **1a**)  Supplementary Information

Genes (13): ACOT13, FN1, GALNT1, KLF16, MAD2L2, NDUFB11, PON2, RAB12, RIOK2, SHCBP1, TEFM, TMEM9, WRAP73
Column: 41467_2022_29690_MOESM1_ESM.pdf-5-Unnamed_0
Caption: metabolites for IAV inhibitors, we identified several phenalenone derivatives, including APL-16-5 and APL-16-1 (Fig. **1a**)  Supplementary Information

Genes (46): ADK, BST2, CASP3, CD209, CDC73, CHD6, CPSF4, CTR9, ENPP1, FDPS, FMR1, FURIN, GBP1, GBP2, GBP3, HERC5, HMOX1, IKBKB, IL1B, IL6, IRF7, ISG15, KEAP1, LEO1, MET, MORC3, MX1, NQO1, PABPN1, PAF1, PML, PYGL, RIGI, RRP1B, RSAD2, RTF1, RTRAF, SKIC8, SLC26A3, SMU1, STAU1, TGFB1, TXNRD2, UBA7, VDAC1, XPO1
Column: 41467_2022_29690_MOESM4_ESM.xlsx-Figure4_a-Unnamed_4

Paper: PMC9019042
